Gene lists read by software from the paper's tables and supplementary files (Rummagene). Names were converted to human gene symbols, whatever the organism studied; row order is not kept.

Genes (1529): A1CF, AAR2, AARS1, AARS2, AARSD1, ABCE1, ABCF1, ABT1, ACIN1, ACO1, ADAD1, ADAD2, ADAR, ADARB1, ADARB2, ADAT1, ADAT2, ADAT3, AEN, AFF1, AFF2, AFF3, AFF4, AGFG1, AGO1, AGO2, AGO3, AGO4, AIMP1, AIMP2, AKAP1, AKAP17A, AKAP8, AKAP8L, ALKBH1, ALKBH5, ALKBH8, ALYREF, ANG, ANGEL1, ANGEL2, ANKHD1, ANKRD17, APEX1, API5, APOBEC1, APOBEC2, APOBEC3F, APOBEC3G, APOBEC3H, APOBEC4, APTX, AQR, ARHGEF28, ARL6IP4, ASCC1, ASH1L, ATXN1, ATXN1L, ATXN2, ATXN2L, AUH, AZGP1, BARD1, BAZ2A, BAZ2B, BCDIN3D, BCLAF1, BCLAF3, BICC1, BMS1, BOLL, BOP1, BRCA1, BRIX1, BUD13, BYSL, BZW1, BZW2, C11orf68, C1D, C1QBP, C2orf15, CACTIN, CALR, CALR3, CANX, CAPRIN1, CAPRIN2, CARHSP1, CARS1, CARS2, CASC3, CAVIN1, CCAR1, CCAR2, CCDC59, CCDC86, CCNT1, CCNT2, CD2BP2, CDC40, CDC5L, CDK5RAP1, CDK9, CEBPZ, CELF1, CELF2, CELF3, CELF4, CELF5, CELF6, CHERP, CHTOP, CIRBP, CLASRP, CLK1, CLK2, CLK3, CLK4, CLP1, CMSS1, CMTR1, CMTR2, CNBP, CNOT1, CNOT10, CNOT11, CNOT2, CNOT3, CNOT4, CNOT6, CNOT6L, CNOT7, CNOT8, CNOT9, CNP, CPEB1, CPEB2, CPEB3, CPEB4, CPSF1, CPSF2, CPSF3, CPSF4, CPSF4L, CPSF6, CPSF7, CRNKL1, CRYZ, CSDC2, CSDE1, CSTF1, CSTF2, CSTF2T, CSTF3, CTIF, CTU1, CTU2, CWC15, CWC22, CWC25, CWC27, CWF19L1, CWF19L2, DALRD3, DAP3, DARS1, DARS2, DAZ1, DAZ2, DAZ3, DAZ4, DAZAP1, DAZL, DBR1, DCAF13, DCP1A, DCP1B, DCP2, DCPS, DDX1, DDX10, DDX17, DDX18, DDX19A, DDX19B, DDX20, DDX21, DDX23, DDX24, DDX25, DDX27, DDX28, DDX31, DDX39A, DDX39B, DDX3X, DDX3Y, DDX4, DDX41, DDX42, DDX43, DDX46, DDX47, DDX49, DDX5, DDX50, DDX51, DDX52, DDX53, DDX54, DDX55, DDX56, DDX59, DDX6, DDX60, DDX60L, DEK, DENR, DGCR8, DHX15, DHX16, DHX29, DHX30, DHX32, DHX33, DHX34, DHX35, DHX36, DHX37, DHX38, DHX40, DHX57, DHX58, DHX8, DHX9, DICER1, DIMT1, DIS3, DIS3L, DIS3L2, DKC1, DNAAF2, DNAAF6, DNAJC17, DNAJC21, DND1, DNMT1, DNMT3B, DNTTIP2, DQX1, DRG1, DRG2, DROSHA, DUS1L, DUS2, DUS3L, DUS4L, DUSP11, DXO, DYNC1H1, DYNLL1, DZIP1, DZIP1L, DZIP3, EARS2, EBNA1BP2, EDC3, EDC4, EED, EEF1A1, EEF1A2, EEF1AKMT2, EEF1B2, EEF1D, EEF1E1, EEF1G, EEF2, EEF2K, EEFSEC, EFTUD2, EIF1, EIF1AD, EIF1AX, EIF1AY, EIF1B, EIF2A, EIF2AK1, EIF2AK2, EIF2AK3, EIF2AK4, EIF2B1, EIF2B2, EIF2B3, EIF2B4, EIF2B5, EIF2D, EIF2S1, EIF2S2, EIF2S3, EIF2S3B, EIF3A, EIF3B, EIF3C, EIF3CL, EIF3D, EIF3E, EIF3G, EIF3H, EIF3I, EIF3J, EIF3K, EIF3L, EIF3M, EIF4A1, EIF4A2, EIF4A3, EIF4B, EIF4E, EIF4E1B, EIF4E2, EIF4E3, EIF4ENIF1, EIF4G1, EIF4G2, EIF4G3, EIF4H, EIF5, EIF5A, EIF5A2, EIF5AL1, EIF5B, EIF6, ELAC1, ELAC2, ELAVL1, ELAVL2, ELAVL3, ELAVL4, EMG1, ENDOG, ENDOU, ENDOV, ENOX1, ENOX2, EPRS1, ERAL1, ERI1, ERI2, ERI3, ERN1, ERN2, ESF1, ESRP1, ESRP2, ESS2, ETF1, EWSR1, EXO1, EXOG, EXOSC1, EXOSC10, EXOSC2, EXOSC3, EXOSC4, EXOSC5, EXOSC6, EXOSC7, EXOSC8, EXOSC9, EZH2, FAM120A, FAM120B, FAM120C, FARS2, FARSA, FARSB, FASTK, FASTKD1, FASTKD2, FASTKD3, FASTKD4, FASTKD5, FAU, FBL, FBLL1, FBXO17, FCF1, FDXACB1, FIP1L1, FMR1, FRG1, FTO, FTSJ1, FTSJ3, FUBP1, FUBP3, FUS, FXR1, FXR2, FYTTD1, G3BP1, G3BP2, GAPDH, GAR1, GATB, GATC, GCFC2, GEMIN2, GEMIN4, GEMIN5, GEMIN6, GEMIN7, GEMIN8, GFM1, GFM2, GLE1, GNL1, GNL2, GNL3, GNL3L, GPATCH1, GPATCH4, GPATCH8, GPKOW, GRSF1, GRWD1, GSPT1, GSPT2, GTF2F1, GTF3A, GTPBP1, GTPBP10, GTPBP2, GTPBP3, GTPBP4, GUF1, HABP4, HARS1, HARS2, HBS1L, HDLBP, HEATR1, HELZ, HELZ2, HENMT1, HEXIM1, HEXIM2, HINT3, HNRNPA0, HNRNPA1, HNRNPA1L2, HNRNPA2B1, HNRNPA3, HNRNPAB, HNRNPC, HNRNPCL1, HNRNPD, HNRNPDL, HNRNPF, HNRNPH1, HNRNPH2, HNRNPH3, HNRNPK, HNRNPL, HNRNPLL, HNRNPM, HNRNPR, HNRNPU, HNRNPUL1, HNRNPUL2, HTATSF1, IARS1, IARS2, IFIH1, IFIT1, IFIT1B, IFIT2, IFIT3, IFIT5, IGF2BP1, IGF2BP2, IGF2BP3, IGHMBP2, ILF2, ILF3, IMP3, IMP4, INTS1, INTS10, INTS11, INTS12, INTS2, INTS3, INTS4, INTS5, INTS6, INTS6L, INTS7, INTS8, INTS9, IPO11, IPO13, IPO4, IPO5, IPO7, IPO8, IPO9, IREB2, ISG20, ISG20L2, ISY1, JAKMIP1, KARS1, KAT8, KGD4, KHDC1, KHDC1L, KHDRBS1, KHDRBS2, KHDRBS3, KHNYN, KHSRP, KIN, KPNB1, KRR1, L1TD1, LARP1, LARP1B, LARP4, LARP4B, LARP6, LARP7, LARS1, LARS2, LAS1L, LCMT2, LENG9, LIN28A, LIN28B, LONP1, LRPPRC, LRRC47, LRRFIP1, LRRFIP2, LSG1, LSM1, LSM10, LSM11, LSM12, LSM14A, LSM14B, LSM2, LSM3, LSM4, LSM5, LSM6, LSM7, LUC7L, LUC7L2, LUC7L3, LUZP4, MAEL, MAGOH, MAGOHB, MAK16, MARF1, MARS2, MATR3, MAZ, MBNL1, MBNL2, MBNL3, MCTS1, MECP2, MEPCE, METTL1, METTL14, METTL25B, METTL2A, METTL2B, METTL3, METTL5, MEX3A, MEX3B, MEX3C, MEX3D, MIF4GD, MKRN1, MKRN2, MKRN3, MOV10, MOV10L1, MPHOSPH10, MPHOSPH6, MRM1, MRM2, MRM3, MRPL1, MRPL10, MRPL11, MRPL12, MRPL13, MRPL14, MRPL15, MRPL16, MRPL17, MRPL18, MRPL19, MRPL2, MRPL20, MRPL21, MRPL22, MRPL23, MRPL24, MRPL27, MRPL28, MRPL3, MRPL30, MRPL32, MRPL33, MRPL34, MRPL35, MRPL36, MRPL37, MRPL38, MRPL39, MRPL4, MRPL40, MRPL41, MRPL42, MRPL43, MRPL44, MRPL45, MRPL46, MRPL47, MRPL48, MRPL49, MRPL50, MRPL51, MRPL52, MRPL53, MRPL54, MRPL55, MRPL57, MRPL58, MRPL9, MRPS10, MRPS11, MRPS12, MRPS14, MRPS15, MRPS16, MRPS17, MRPS18A, MRPS18B, MRPS18C, MRPS2, MRPS21, MRPS22, MRPS23, MRPS24, MRPS25, MRPS26, MRPS27, MRPS28, MRPS30, MRPS31, MRPS33, MRPS34, MRPS35, MRPS5, MRPS6, MRPS7, MRPS9, MRRF, MRTO4, MSI1, MSI2, MSL3, MTERF4, MTFMT, MTG1, MTHFSD, MTIF2, MTIF3, MTO1, MTPAP, MTREX, MTRF1, MTRF1L, MTRFR, MVP, MYEF2, N4BP1, NAA38, NAF1, NANOS1, NANOS2, NANOS3, NARS1, NARS2, NAT10, NCBP1, NCBP2, NCBP2L, NCBP3, NELFE, NFX1, NGDN, NHP2, NIFK, NIP7, NKRF, NMD3, NOA1, NOB1, NOC2L, NOC3L, NOC4L, NOCT, NOL10, NOL11, NOL12, NOL3, NOL6, NOL7, NOL8, NOL9, NOLC1, NOM1, NONO, NOP10, NOP14, NOP16, NOP2, NOP53, NOP56, NOP58, NOP9, NOVA1, NOVA2, NPM1, NPM2, NPM3, NR0B1, NSA2, NSRP1, NSUN2, NSUN3, NSUN4, NSUN5, NSUN6, NSUN7, NUCLEOLIN, NUDT16, NUDT16L1, NUDT21, NUFIP1, NUFIP2, NUP153, NUP42, NUTF2, NXF1, NXF2, NXF2B, NXF3, NXT1, NXT2, NYNRIN, OAS1, OAS2, OAS3, OASL, PA2G4, PABPC1, PABPC1L, PABPC1L2A, PABPC1L2B, PABPC3, PABPC4, PABPC4L, PABPC5, PABPN1, PABPN1L, PAIP1, PAIP2, PAIP2B, PAN2, PAN3, PAPOLA, PAPOLB, PAPOLG, PARK7, PARN, PARP1, PARP12, PARP4, PARS2, PATL1, PATL2, PCBP1, PCBP2, PCBP3, PCBP4, PCF11, PDCD11, PDCD4, PDCD7, PDE12, PEG10, PELO, PES1, PHAX, PHF5A, PHRF1, PIH1D1, PIH1D2, PIN4, PINX1, PIWIL1, PIWIL2, PIWIL3, PIWIL4, PLD6, PLRG1, PNLDC1, PNN, PNO1, PNPT1, PNRC2, POLDIP3, POLR1E, POLR1G, POLR2A, POLR2B, POLR2D, POLR2E, POLR2F, POLR2G, POLR2H, POLR2I, POLR2J, POLR2J2, POLR2J3, POLR2K, POLR2L, POLRMT, POP1, POP4, POP5, POP7, PPAN, PPARGC1A, PPARGC1B, PPIE, PPIH, PPIL3, PPIL4, PPP1R10, PPP1R8, PPRC1, PPWD1, PQBP1, PRDX1, PRIM1, PRKDC, PRKRA, PRORP, PRP4K, PRPF18, PRPF19, PRPF3, PRPF31, PRPF38A, PRPF38B, PRPF39, PRPF4, PRPF40A, PRPF40B, PRPF6, PRPF8, PRR3, PSIP1, PSMA1, PSMA6, PSPC1, PSTK, PTBP1, PTBP2, PTBP3, PTCD1, PTCD2, PTCD3, PTGES3, PTGES3L-AARSD1, PTRH1, PTRH2, PTRHD1, PUF60, PUM1, PUM2, PUM3, PURA, PURB, PURG, PUS1, PUS10, PUS3, PUS7, PUS7L, PUSL1, PWP2, PYM1, QKI, QRSL1, QTRT1, QTRT2, R3HCC1, R3HCC1L, R3HDM1, R3HDM2, RAE1, RALY, RALYL, RAMAC, RAN, RANBP17, RANBP2, RANBP6, RARS1, RARS2, RAVER1, RAVER2, RBBP6, RBFOX1, RBFOX2, RBFOX3, RBM10, RBM11, RBM12, RBM12B, RBM14, RBM15, RBM15B, RBM17, RBM18, RBM19, RBM20, RBM22, RBM23, RBM24, RBM25, RBM26, RBM27, RBM28, RBM3, RBM33, RBM34, RBM38, RBM39, RBM4, RBM41, RBM42, RBM43, RBM44, RBM45, RBM46, RBM47, RBM48, RBM4B, RBM5, RBM6, RBM7, RBM8A, RBMS1, RBMS2, RBMS3, RBMX, RBMX2, RBMXL1, RBMXL2, RBMXL3, RBMY1A1, RBMY1B, RBMY1D, RBMY1E, RBMY1F, RBMY1J, RBPMS, RBPMS2, RC3H1, RC3H2, RCL1, RDM1, REPIN1, REXO1, REXO2, REXO4, RIDA, RIGI, RIOK1, RIOK2, RIOK3, RNASE1, RNASE10, RNASE11, RNASE12, RNASE13, RNASE2, RNASE3, RNASE4, RNASE6, RNASE7, RNASE8, RNASE9, RNASEH1, RNASEH2A, RNASEH2B, RNASEH2C, RNASEK, RNASEL, RNASET2, RNF113A, RNF113B, RNF17, RNGTT, RNH1, RNMT, RNPC3, RNPS1, RO60, RP9, RPF1, RPF2, RPL10, RPL10A, RPL10L, RPL11, RPL12, RPL13, RPL13A, RPL14, RPL15, RPL17, RPL18, RPL18A, RPL19, RPL21, RPL22, RPL22L1, RPL23, RPL23A, RPL24, RPL26, RPL26L1, RPL27, RPL27A, RPL28, RPL29, RPL3, RPL30, RPL31, RPL32, RPL34, RPL35, RPL35A, RPL36, RPL36A, RPL36AL, RPL37, RPL37A, RPL38, RPL39, RPL39L, RPL3L, RPL4, RPL41, RPL5, RPL6, RPL7, RPL7A, RPL7L1, RPL8, RPL9, RPLP0, RPLP1, RPLP2, RPP14, RPP21, RPP25, RPP25L, RPP30, RPP38, RPP40, RPS10, RPS11, RPS12, RPS13, RPS14, RPS15, RPS15A, RPS16, RPS17, RPS18, RPS19, RPS19BP1, RPS2, RPS20, RPS21, RPS23, RPS24, RPS25, RPS26, RPS27, RPS27A, RPS27L, RPS28, RPS29, RPS3, RPS3A, RPS4X, RPS4Y1, RPS4Y2, RPS5, RPS6, RPS7, RPS8, RPS9, RPSA, RPUSD1, RPUSD2, RPUSD3, RPUSD4, RRBP1, RRP1, RRP12, RRP15, RRP1B, RRP36, RRP7A, RRP8, RRP9, RRS1, RSL1D1, RSL24D1, RSRC1, RTCA, RTCB, RTF1, RTL3, RUVBL1, RUVBL2, SAFB, SAFB2, SAMD4A, SAMD4B, SAMHD1, SAP18, SARNP, SARS2, SART1, SART3, SBDS, SCAF1, SCAF11, SCAF4, SCAF8, SECISBP2, SECISBP2L, SEPSECS, SERBP1, SETD1A, SETD1B, SETD7, SETX, SF1, SF3A1, SF3A2, SF3A3, SF3B1, SF3B2, SF3B3, SF3B4, SF3B5, SF3B6, SFPQ, SFSWAP, SHQ1, SIDT1, SIDT2, SKIC2, SKIC8, SLBP, SLC4A1AP, SLIRP, SLTM, SLU7, SMAD1, SMAD2, SMAD3, SMAD4, SMAD5, SMAD6, SMAD7, SMAD9, SMG1, SMG5, SMG6, SMG7, SMG8, SMG9, SMN1, SMN2, SMNDC1, SND1, SNIP1, SNRNP200, SNRNP25, SNRNP27, SNRNP35, SNRNP40, SNRNP48, SNRNP70, SNRPA, SNRPA1, SNRPB, SNRPB2, SNRPC, SNRPD1, SNRPD2, SNRPD3, SNRPE, SNRPF, SNRPG, SNRPN, SNU13, SNUPN, SNW1, SON, SPATS2, SPATS2L, SPEN, SPOUT1, SRA1, SRBD1, SREK1, SRFBP1, SRP14, SRP19, SRP54, SRP68, SRP72, SRP9, SRPK2, SRPRA, SRRM1, SRRM2, SRRM3, SRRM4, SRRT, SRSF1, SRSF10, SRSF11, SRSF12, SRSF2, SRSF3, SRSF4, SRSF5, SRSF6, SRSF7, SRSF8, SRSF9, SSB, SSU72, STAU1, STAU2, STN1, STRAP, STRBP, SUB1, SUGP1, SUGP2, SUPT4H1, SUPT5H, SUPT6H, SUPV3L1, SURF6, SUZ12, SWT1, SYF2, SYMPK, SYNCRIP, TAF15, TAF9, TARBP1, TARBP2, TARDBP, TARS1, TARS2, TARS3, TBL3, TCERG1, TCOF1, TDRD1, TDRD10, TDRD12, TDRD15, TDRD3, TDRD5, TDRD6, TDRD7, TDRD9, TDRKH, TEFM, TENT2, TENT4A, TENT4B, TENT5A, TEP1, TERT, TEX13A, TFAM, TFB1M, TFB2M, TFIP11, TGS1, THG1L, THOC1, THOC2, THOC3, THOC5, THOC6, THOC7, THRAP3, THUMPD1, THUMPD2, THUMPD3, TIA1, TIAL1, TIPARP, TLR3, TLR7, TLR8, TNPO1, TNPO2, TNPO3, TNRC6A, TNRC6B, TNRC6C, TOE1, TOP1, TOP3B, TPR, TRA2A, TRA2B, TRDMT1, TRIM21, TRIM25, TRIM56, TRIM71, TRIT1, TRMT1, TRMT10A, TRMT10B, TRMT10C, TRMT11, TRMT112, TRMT13, TRMT1L, TRMT2A, TRMT2B, TRMT44, TRMT5, TRMT6, TRMT61A, TRMT61B, TRMU, TRNAU1AP, TRNT1, TRPT1, TRUB1, TRUB2, TSEN15, TSEN2, TSEN34, TSEN54, TSFM, TSLIG3A, TSLIG3B, TSLIG3C, TSN, TSNAX, TSR1, TSR2, TSR3, TST, TTF2, TUFM, TUT1, TUT4, TUT7, TXNL4A, TXNL4B, TYW1, TYW2, TYW3, TYW5, U2AF1, U2AF1L4, U2AF2, U2SURP, UBA1, UBA52, UBAP2, UBAP2L, UBTF, UHMK1, UNK, UNKL, UPF1, UPF2, UPF3A, UPF3B, URB1, URB2, URM1, USB1, USP10, USP39, UTP11, UTP14A, UTP14C, UTP15, UTP18, UTP20, UTP23, UTP3, UTP6, VARS1, VARS2, WARS1, WARS2, WBP4, WDR12, WDR3, WDR36, WDR4, WDR43, WDR46, WDR5, WDR83, WRAP53, XAB2, XPO1, XPO4, XPO5, XPO6, XPO7, XPOT, XRCC6, XRN1, XRN2, YARS1, YARS2, YBX1, YBX2, YBX3, YRDC, YTHDC1, YTHDC2, YTHDF1, YTHDF2, YTHDF3, ZC3H10, ZC3H11A, ZC3H12A, ZC3H12B, ZC3H12C, ZC3H12D, ZC3H13, ZC3H14, ZC3H15, ZC3H18, ZC3H3, ZC3H4, ZC3H6, ZC3H7A, ZC3H7B, ZC3H8, ZC3HAV1, ZC3HAV1L, ZC3HC1, ZCCHC13, ZCCHC14, ZCCHC17, ZCCHC2, ZCCHC24, ZCCHC3, ZCCHC7, ZCCHC8, ZCCHC9, ZCRB1, ZFC3H1, ZFP36, ZFP36L1, ZFP36L2, ZFR, ZFR2, ZGPAT, ZMAT2, ZMAT3, ZMAT5, ZNF106, ZNF239, ZNF326, ZNF346, ZNF385A, ZNF473, ZNF579, ZNF598, ZNF622, ZNF638, ZNF768, ZNFX1, ZNHIT6, ZRANB2, ZRSR2
Column: medi-103-e39639-s001.xls-RBP_table-gene_name

Genes (1474): A1CF, AAR2, AARS1, AARS2, AARSD1, ABCE1, ABT1, ACIN1, ACO1, ADAD1, ADAD2, ADAR, ADARB1, ADARB2, ADAT1, ADAT2, ADAT3, AEN, AFF1, AFF3, AFF4, AGFG1, AGO1, AGO2, AGO3, AGO4, AIMP1, AIMP2, AK6, AKAP1, AKAP17A, AKAP8, AKAP8L, ALKBH1, ALKBH5, ALKBH8, ALYREF, ANG, ANGEL1, ANGEL2, ANKHD1, ANKRD17, APEX1, API5, APOBEC1, APOBEC2, APOBEC3F, APOBEC3G, APOBEC3H, APOBEC4, APTX, AQR, ARHGEF28, ARL6IP4, ASCC1, ASH1L, ATXN1, ATXN1L, ATXN2, ATXN2L, AUH, AZGP1, BARD1, BAZ2A, BAZ2B, BCDIN3D, BCLAF1, BCLAF3, BICC1, BMS1, BOLL, BOP1, BRCA1, BRIX1, BUD13, BYSL, BZW1, BZW2, C11orf68, C1D, C1QBP, CACTIN, CALR, CALR3, CANX, CAPRIN1, CAPRIN2, CARHSP1, CARS1, CARS2, CASC3, CAVIN1, CCAR1, CCAR2, CCDC59, CCDC86, CCNT1, CCNT2, CD2BP2, CDC40, CDC5L, CDK5RAP1, CDK9, CEBPZ, CELF1, CELF2, CELF3, CELF4, CELF5, CELF6, CHERP, CHTOP, CIRBP, CLASRP, CLK1, CLK2, CLK3, CLK4, CLP1, CMSS1, CMTR1, CMTR2, CNBP, CNOT1, CNOT10, CNOT11, CNOT2, CNOT3, CNOT4, CNOT6, CNOT6L, CNOT7, CNOT8, CNOT9, CNP, CPEB1, CPEB2, CPEB3, CPEB4, CPSF1, CPSF2, CPSF3, CPSF4, CPSF4L, CPSF6, CPSF7, CRNKL1, CRYZ, CSDC2, CSDE1, CSTF1, CSTF2, CSTF2T, CSTF3, CTIF, CTU1, CTU2, CWC22, CWC27, CWF19L1, CWF19L2, DALRD3, DAP3, DARS1, DARS2, DAZ1, DAZ2, DAZ3, DAZ4, DAZAP1, DAZL, DBR1, DCAF13, DCP1B, DCP2, DCPS, DDX1, DDX10, DDX17, DDX18, DDX19A, DDX20, DDX21, DDX23, DDX24, DDX25, DDX27, DDX28, DDX31, DDX39A, DDX3X, DDX3Y, DDX4, DDX41, DDX42, DDX43, DDX46, DDX47, DDX49, DDX50, DDX51, DDX53, DDX54, DDX55, DDX56, DDX59, DDX60, DDX60L, DEK, DENR, DGCR8, DHX15, DHX29, DHX30, DHX32, DHX33, DHX34, DHX35, DHX36, DHX37, DHX38, DHX40, DHX57, DHX8, DHX9, DICER1, DIMT1, DIS3, DIS3L, DIS3L2, DKC1, DNAAF2, DNAAF6, DNAJC17, DNAJC21, DND1, DNMT1, DNMT3B, DNTTIP2, DQX1, DRG1, DRG2, DROSHA, DUS1L, DUS2, DUS3L, DUS4L, DUSP11, DYNC1H1, DYNLL1, DZIP1, DZIP1L, DZIP3, EARS2, EBNA1BP2, EDC3, EDC4, EED, EEF1A1, EEF1A2, EEF1AKMT2, EEF1B2, EEF1D, EEF1E1, EEF1G, EEF2, EEF2K, EEFSEC, EFL1, EFTUD2, EIF1, EIF1AD, EIF1AX, EIF1AY, EIF1B, EIF2A, EIF2AK1, EIF2AK2, EIF2AK3, EIF2AK4, EIF2B1, EIF2B2, EIF2B3, EIF2B4, EIF2B5, EIF2D, EIF2S1, EIF2S2, EIF2S3, EIF2S3B, EIF3A, EIF3B, EIF3C, EIF3CL, EIF3D, EIF3E, EIF3G, EIF3H, EIF3I, EIF3J, EIF3K, EIF3L, EIF3M, EIF4A1, EIF4A2, EIF4A3, EIF4B, EIF4E, EIF4E1B, EIF4E2, EIF4E3, EIF4ENIF1, EIF4G1, EIF4G2, EIF4G3, EIF5, EIF5A, EIF5A2, EIF5AL1, EIF5B, EIF6, ELAC1, ELAC2, ELAVL1, ELAVL2, ELAVL3, ELAVL4, ENDOG, ENDOU, ENDOV, ENOX1, ENOX2, EPRS1, ERAL1, ERI1, ERI2, ERI3, ERN1, ERN2, ESF1, ESRP1, ESRP2, ESS2, ETF1, EWSR1, EXO1, EXOG, EXOSC1, EXOSC10, EXOSC2, EXOSC3, EXOSC4, EXOSC5, EXOSC6, EXOSC7, EXOSC8, EXOSC9, EZH2, FAM120A, FAM120B, FAM120C, FARS2, FARSA, FARSB, FASTK, FASTKD1, FASTKD2, FASTKD3, FASTKD4, FASTKD5, FAU, FBL, FBLL1, FCF1, FIP1L1, FMC1-LUC7L2, FMR1, FTO, FTSJ3, FUBP1, FUBP3, FUS, FXR1, FXR2, FYTTD1, G3BP1, G3BP2, GAPDH, GAR1, GARS1, GATB, GATC, GCFC2, GEMIN2, GEMIN4, GEMIN5, GEMIN6, GEMIN7, GEMIN8, GFM1, GFM2, GLE1, GNL2, GNL3, GNL3L, GPATCH1, GPATCH4, GPATCH8, GRSF1, GRWD1, GSPT1, GTF2F1, GTF3A, GTPBP1, GTPBP10, GTPBP2, GTPBP3, GTPBP4, GUF1, HABP4, HARS1, HARS2, HBS1L, HDLBP, HEATR1, HELZ, HELZ2, HENMT1, HEXIM1, HEXIM2, HINT3, HNRNPA0, HNRNPA1, HNRNPA1L2, HNRNPA2B1, HNRNPA3, HNRNPAB, HNRNPC, HNRNPCL1, HNRNPD, HNRNPDL, HNRNPF, HNRNPH1, HNRNPH2, HNRNPH3, HNRNPK, HNRNPL, HNRNPLL, HNRNPM, HNRNPR, HNRNPU, HNRNPUL1, HNRNPUL2, HTATSF1, IARS1, IARS2, IFIH1, IFIT1, IFIT1B, IFIT2, IFIT3, IFIT5, IGF2BP1, IGF2BP2, IGF2BP3, IGHMBP2, ILF2, ILF3, IMP3, IMP4, INTS1, INTS10, INTS11, INTS12, INTS2, INTS3, INTS4, INTS5, INTS6, INTS6L, INTS7, INTS8, INTS9, IPO11, IPO13, IPO4, IPO5, IPO7, IPO8, IPO9, IREB2, ISG20, ISG20L2, ISY1, JAKMIP1, KARS1, KAT8, KGD4, KHDC1, KHDRBS1, KHDRBS2, KHDRBS3, KHNYN, KHSRP, KIN, KPNB1, KRR1, L1TD1, LARP1, LARP1B, LARP4, LARP4B, LARP6, LARP7, LARS1, LARS2, LAS1L, LCMT2, LIN28A, LIN28B, LONP1, LRPPRC, LRRC47, LRRFIP1, LRRFIP2, LSG1, LSM1, LSM10, LSM11, LSM12, LSM14B, LSM3, LSM4, LSM5, LSM6, LSM7, LSM8, LUC7L, LUC7L3, MAEL, MAGOH, MAGOHB, MAK16, MARF1, MARS1, MARS2, MATR3, MAZ, MBNL1, MBNL2, MBNL3, MCTS1, MECP2, MEPCE, METTL1, METTL14, METTL25B, METTL2A, METTL2B, METTL3, METTL5, MEX3A, MEX3B, MEX3C, MEX3D, MIF4GD, MKRN1, MKRN2, MKRN3, MOV10, MOV10L1, MPHOSPH10, MPHOSPH6, MRM2, MRM3, MRPL1, MRPL10, MRPL11, MRPL12, MRPL13, MRPL14, MRPL15, MRPL16, MRPL17, MRPL18, MRPL19, MRPL2, MRPL20, MRPL21, MRPL22, MRPL23, MRPL24, MRPL27, MRPL28, MRPL3, MRPL30, MRPL32, MRPL33, MRPL34, MRPL35, MRPL36, MRPL37, MRPL38, MRPL39, MRPL4, MRPL40, MRPL41, MRPL42, MRPL43, MRPL44, MRPL46, MRPL47, MRPL48, MRPL49, MRPL50, MRPL51, MRPL52, MRPL53, MRPL54, MRPL55, MRPL57, MRPL58, MRPL9, MRPS10, MRPS11, MRPS12, MRPS14, MRPS15, MRPS16, MRPS17, MRPS18A, MRPS18C, MRPS2, MRPS22, MRPS23, MRPS24, MRPS25, MRPS26, MRPS27, MRPS28, MRPS30, MRPS31, MRPS33, MRPS34, MRPS35, MRPS5, MRPS6, MRPS7, MRPS9, MRRF, MRTO4, MSI1, MSI2, MSL3, MTERF4, MTFMT, MTHFSD, MTIF2, MTIF3, MTO1, MTPAP, MTREX, MTRF1, MTRF1L, MTRFR, MVP, MYEF2, N4BP1, NAA38, NAF1, NANOS1, NANOS2, NANOS3, NARS1, NARS2, NAT10, NCBP1, NCBP2, NCBP2L, NCBP3, NFX1, NGDN, NHP2, NIFK, NIP7, NKRF, NMD3, NOA1, NOB1, NOC2L, NOC3L, NOC4L, NOCT, NOL10, NOL11, NOL3, NOL6, NOL7, NOL8, NOL9, NOLC1, NOM1, NONO, NOP10, NOP14, NOP16, NOP2, NOP53, NOP56, NOP58, NOP9, NOVA1, NOVA2, NPM1, NPM2, NPM3, NR0B1, NSA2, NSRP1, NSUN2, NSUN3, NSUN4, NSUN5, NSUN6, NSUN7, NUCLEOLIN, NUDT16, NUDT16L1, NUDT21, NUFIP1, NUFIP2, NUP153, NUP42, NUTF2, NXF1, NXF2B, NXF3, NXT1, NXT2, NYNRIN, OAS1, OAS2, OAS3, OASL, PA2G4, PABPC1, PABPC1L, PABPC3, PABPC4, PABPC4L, PABPC5, PABPN1, PABPN1L, PAIP1, PAIP2, PAIP2B, PAN2, PAN3, PAPOLA, PAPOLB, PAPOLG, PARK7, PARN, PARP1, PARP12, PARP4, PARS2, PATL1, PATL2, PCBP1, PCBP2, PCBP3, PCBP4, PCF11, PDCD11, PDCD4, PDCD7, PDE12, PEG10, PELO, PES1, PHAX, PHF5A, PHRF1, PIH1D1, PIN4, PINX1, PIWIL1, PIWIL2, PIWIL3, PIWIL4, PLD6, PLRG1, PNLDC1, PNN, PNO1, PNPT1, PNRC2, POLDIP3, POLR1E, POLR1G, POLR2A, POLR2B, POLR2D, POLR2E, POLR2F, POLR2G, POLR2H, POLR2I, POLR2J, POLR2J2, POLR2K, POLR2L, POLRMT, POP1, POP4, POP5, POP7, PPAN, PPARGC1A, PPARGC1B, PPIE, PPIH, PPIL3, PPIL4, PPP1R8, PPRC1, PPWD1, PQBP1, PRDX1, PRIM1, PRKDC, PRKRA, PRORP, PRP4K, PRPF18, PRPF19, PRPF31, PRPF38A, PRPF38B, PRPF39, PRPF4, PRPF40A, PRPF40B, PRPF6, PRPF8, PSIP1, PSMA1, PSMA6, PSPC1, PSTK, PTBP1, PTBP2, PTBP3, PTCD1, PTCD2, PTCD3, PTGES3, PTGES3L-AARSD1, PTRH1, PTRH2, PTRHD1, PUF60, PUM1, PUM2, PUM3, PURA, PURB, PURG, PUS1, PUS10, PUS3, PUS7, PUS7L, PUSL1, PWP2, PYM1, QARS1, QKI, QRSL1, QTRT1, QTRT2, R3HCC1, R3HCC1L, R3HDM1, R3HDM2, RAE1, RALY, RALYL, RAMAC, RAN, RANBP17, RANBP2, RANBP6, RARS1, RARS2, RAVER1, RAVER2, RBBP6, RBFOX1, RBFOX2, RBM10, RBM11, RBM12, RBM12B, RBM14, RBM15, RBM17, RBM18, RBM19, RBM20, RBM22, RBM23, RBM24, RBM25, RBM26, RBM27, RBM28, RBM3, RBM33, RBM34, RBM38, RBM39, RBM4, RBM41, RBM42, RBM43, RBM44, RBM45, RBM46, RBM47, RBM48, RBM4B, RBM5, RBM6, RBM7, RBMS1, RBMS2, RBMS3, RBMX, RBMX2, RBMXL1, RBMXL2, RBMXL3, RBMY1A1, RBMY1B, RBMY1D, RBMY1E, RBMY1F, RBMY1J, RBPMS, RBPMS2, RC3H1, RC3H2, RCL1, REPIN1, REXO1, REXO2, REXO4, REXO5, RIDA, RIGI, RIOK1, RIOK2, RIOK3, RNASE1, RNASE10, RNASE11, RNASE12, RNASE13, RNASE2, RNASE3, RNASE4, RNASE6, RNASE7, RNASE8, RNASE9, RNASEH1, RNASEH2A, RNASEH2B, RNASEH2C, RNASEK, RNASEL, RNASET2, RNF113A, RNF113B, RNF17, RNGTT, RNH1, RNMT, RNPC3, RNPS1, RO60, RP9, RPF1, RPF2, RPL10, RPL10A, RPL10L, RPL11, RPL12, RPL13, RPL13A, RPL14, RPL15, RPL17, RPL18, RPL18A, RPL19, RPL21, RPL22, RPL22L1, RPL23, RPL23A, RPL24, RPL26, RPL26L1, RPL27, RPL27A, RPL28, RPL29, RPL3, RPL30, RPL31, RPL32, RPL34, RPL35, RPL35A, RPL36, RPL36AL, RPL37, RPL37A, RPL38, RPL39, RPL39L, RPL3L, RPL4, RPL41, RPL5, RPL6, RPL7, RPL7L1, RPL8, RPL9, RPLP0, RPLP1, RPLP2, RPP14, RPP25, RPP25L, RPP30, RPP38, RPP40, RPS10, RPS11, RPS12, RPS13, RPS14, RPS15, RPS15A, RPS16, RPS17, RPS19, RPS19BP1, RPS2, RPS20, RPS21, RPS23, RPS24, RPS25, RPS26, RPS27, RPS27A, RPS27L, RPS28, RPS29, RPS3, RPS3A, RPS4X, RPS4Y1, RPS5, RPS6, RPS7, RPS8, RPS9, RPSA, RPUSD1, RPUSD2, RPUSD3, RPUSD4, RRBP1, RRP1, RRP12, RRP15, RRP1B, RRP36, RRP7A, RRP8, RRP9, RRS1, RSL1D1, RSL24D1, RSRC1, RTCA, RTCB, RTF1, RTL3, RUVBL1, RUVBL2, SAFB, SAFB2, SAMD4A, SAMD4B, SAMHD1, SAP18, SARNP, SARS1, SARS2, SART1, SART3, SBDS, SCAF1, SCAF11, SCAF4, SCAF8, SECISBP2, SECISBP2L, SEPSECS, SERBP1, SETD1A, SETD1B, SETD7, SETX, SF1, SF3A1, SF3A2, SF3A3, SF3B1, SF3B2, SF3B3, SF3B4, SF3B5, SF3B6, SFPQ, SFSWAP, SHQ1, SIDT1, SIDT2, SKIC8, SLBP, SLC4A1AP, SLIRP, SLTM, SLU7, SMAD1, SMAD2, SMAD3, SMAD4, SMAD5, SMAD6, SMAD7, SMAD9, SMG1, SMG5, SMG6, SMG7, SMG8, SMG9, SMN1, SMN2, SMNDC1, SND1, SNIP1, SNRNP200, SNRNP25, SNRNP27, SNRNP35, SNRNP40, SNRNP48, SNRNP70, SNRPA, SNRPA1, SNRPB, SNRPB2, SNRPC, SNRPD1, SNRPD2, SNRPD3, SNRPE, SNRPF, SNRPG, SNRPN, SNU13, SNUPN, SNW1, SON, SPATS2, SPATS2L, SPEN, SPOUT1, SRA1, SRBD1, SREK1, SRFBP1, SRP14, SRP19, SRP54, SRP68, SRP72, SRP9, SRPK2, SRPRA, SRRM1, SRRM2, SRRM4, SRRT, SRSF1, SRSF11, SRSF12, SRSF2, SRSF3, SRSF4, SRSF5, SRSF6, SRSF7, SRSF9, SSB, SSU72, STAU1, STAU2, STN1, STRAP, STRBP, SUB1, SUGP1, SUGP2, SUPT4H1, SUPT5H, SUPT6H, SUPV3L1, SUZ12, SWT1, SYF2, SYMPK, SYNCRIP, TARBP1, TARBP2, TARDBP, TARS1, TARS2, TARS3, TBL3, TCERG1, TCOF1, TDRD1, TDRD10, TDRD12, TDRD15, TDRD3, TDRD5, TDRD6, TDRD7, TDRD9, TDRKH, TEFM, TENT2, TENT4A, TENT4B, TENT5A, TEP1, TERT, TFAM, TFB1M, TFB2M, TFIP11, TGS1, THG1L, THOC1, THOC2, THOC3, THOC5, THOC6, THOC7, THRAP3, THUMPD1, THUMPD2, THUMPD3, TIA1, TIAL1, TIPARP, TLR3, TLR7, TLR8, TNPO1, TNPO2, TNPO3, TNRC6A, TNRC6B, TNRC6C, TOE1, TOP1, TOP3B, TPR, TRA2A, TRA2B, TRDMT1, TRIM21, TRIM25, TRIM56, TRIM71, TRIT1, TRMT1, TRMT10A, TRMT10B, TRMT10C, TRMT11, TRMT112, TRMT13, TRMT1L, TRMT2A, TRMT2B, TRMT44, TRMT5, TRMT6, TRMT61A, TRMT61B, TRMU, TRNAU1AP, TRNT1, TRPT1, TRUB1, TRUB2, TSEN15, TSEN2, TSEN34, TSEN54, TSFM, TSLIG3A, TSLIG3B, TSLIG3C, TSN, TSNAX, TSR1, TSR2, TSR3, TST, TTF2, TUFM, TUT1, TUT4, TUT7, TXNL4A, TXNL4B, TYW1, TYW2, TYW3, TYW5, U2AF1, U2AF1L4, U2AF2, U2SURP, UBA1, UBA52, UBAP2, UBAP2L, UBTF, UHMK1, UNK, UNKL, UPF1, UPF2, UPF3A, UPF3B, URB1, URB2, URM1, USB1, USP10, USP39, UTP11, UTP14A, UTP14C, UTP15, UTP18, UTP20, UTP23, UTP3, UTP6, VARS2, WARS1, WARS2, WBP4, WDR12, WDR3, WDR36, WDR4, WDR43, WDR46, WDR5, WDR83, WRAP53, XAB2, XPO1, XPO4, XPO5, XPO6, XPO7, XPOT, XRCC6, XRN1, XRN2, YARS1, YARS2, YBX1, YBX2, YBX3, YRDC, YTHDC2, YTHDF1, YTHDF2, YTHDF3, ZC3H10, ZC3H11A, ZC3H12A, ZC3H12B, ZC3H12C, ZC3H12D, ZC3H13, ZC3H14, ZC3H15, ZC3H18, ZC3H3, ZC3H4, ZC3H6, ZC3H7A, ZC3H7B, ZC3H8, ZC3HAV1, ZC3HAV1L, ZC3HC1, ZCCHC13, ZCCHC14, ZCCHC17, ZCCHC2, ZCCHC24, ZCCHC7, ZCCHC8, ZCCHC9, ZCRB1, ZFC3H1, ZFP36, ZFP36L1, ZFP36L2, ZFR, ZFR2, ZGPAT, ZMAT2, ZMAT3, ZMAT5, ZNF106, ZNF239, ZNF326, ZNF346, ZNF385A, ZNF473, ZNF579, ZNF598, ZNF622, ZNF638, ZNF768, ZNFX1, ZNHIT6, ZRANB2, ZRSR2
Column: medi-103-e39639-s001.xls-RBP_table-gene_id

Paper: PMC11404941 (part 1 of 2)
